Paper: PMC6936127 (part 1 of 4)
Source: Rummagene, which extracts columns of genes from supplementary tables. Genes are given as human symbols even where the study used another organism, and not in the table's order.

Column: 13229_2019_306_MOESM7_ESM.xlsx-cExN_AP_IS_vs_UC_UM-Additional_file_7_-_Table_S6_-_cExN_DEG_comparison_to_other_studies
Caption: DEGs in comparisons with studies involving idiopathic autism cases vs. controls (26 shared DEGs [**7**)  Additional file 7: Table S6. cExN DEG comparison to other studies
Genes (24): ANKRD1 ANXA1 ANXA2 ANXA3 APLN CLDN6 EDN1 FER1L6 FLI1 FN1 H2BC14 HS3ST4 MFAP5 MICA MUC3A NKX3-2 PCDHGA4 POTEF PTPRT SHISA6 TAGLN TEK TNNI3 ZNF257

Column: 13229_2019_306_MOESM7_ESM.xlsx-cExN_AP_IS_vs_UC_UM-Unnamed_1
Caption: DEGs in comparisons with studies involving idiopathic autism cases vs. controls (26 shared DEGs [**7**)  Additional file 7: Table S6. cExN DEG comparison to other studies
Genes (29): ACP3 ACTC1 ALPK3 ANO9 ANXA3 CAPG CHCHD2 CHL1 CNTN4 EYA4 GDF15 GNRH2 IL18R1 KCNC1 NAV1 NRG3 PABIR2 PTGR1 RGS22 S100A10 SLC44A5 SPATA18 SPP1 THNSL2 TMEM132C VWDE WDR72 WNT7A XYLT1

Column: 13229_2019_306_MOESM7_ESM.xlsx-cExN_AP_IS_vs_UC_UM-Unnamed_2
Caption: DEGs in comparisons with studies involving idiopathic autism cases vs. controls (26 shared DEGs [**7**)  Additional file 7: Table S6. cExN DEG comparison to other studies
Genes (32): ANXA1 CDKN1A CHCHD2 CHL1 DDR2 ELL2 EYA4 FLI1 H2BC14 H2BC3 H3C3 HS3ST1 KIRREL3 MAMDC2 PPP1R3C RHOBTB3 RTL1 SLC44A5 SLC7A8 SLFN12 SLITRK6 SPP1 TAFA5 TFAP2B THBS1 TMEM119 TMEM132C VCAM1 WNT7A ZNF132 ZNF248 ZNF717

Column: 13229_2019_306_MOESM3_ESM.xlsx-A_All_DEG-log2FC_FDR_RPKM-Symbol; 13229_2019_306_MOESM3_ESM.xlsx-A_All_DEG-log2FC_FDR_RPKM-symbol
Caption: of > 1 and a Benjamini and Hochberg FDR of < 0.05 (Additional file **3**)  Additional file 3: Table S2. DEGs from pairwise comparisons of the four sample types for cExN or cIN NPCs. (A) Summary of DEGs obtained across all pairwise comparisons, with Log2-fold change (FC) and adjusted P value/FDR for each gene/comparison, and average RPKM values across sample types for all genes shown. (B-M) Individual pairwise dataset comparisons, including the log2FC and standard error calculations (lfcSE), P value and adjusted P value/FDR, and averaged RPKM values for all sample types
Genes (2409): A2M A2ML1 A4GALT ABCA12 ABCA13 ABCA8 ABCB1 ABCB4 ABCB5 ABCC2 ABCC6 ABCC8 ABCC9 ABCD2 ABCG2 ABCG4 ABTB3 ACCS ACOX2 ACOXL ACP3 ACP5 ACRV1 ACSF2 ACSL1 ACSM3 ACTA1 ACTA2 ACTC1 ACTN3 ACTRT3 ADA2 ADAM12 ADAM20 ADAM28 ADAM33 ADAMTS14 ADAMTS15 ADAMTS16 ADAMTS17 ADAMTS18 ADAMTS19 ADAMTS2 ADAMTS20 ADAMTS3 ADAMTS4 ADAMTS5 ADAMTS8 ADAMTS9 ADAMTSL1 ADAMTSL2 ADCY2 ADCY8 ADCYAP1 ADCYAP1R1 ADGRA1 ADGRD2 ADGRE5 ADGRG2 ADGRG6 ADGRL4 ADH6 ADM ADM2 ADM5 ADORA1 ADORA2B ADRA1A ADRA2A ADRA2B ADRB1 ADRB2 AEN AFAP1L2 AGBL1 AGBL4 AGMO AGPAT2 AGTR1 AHNAK AHNAK2 AHR AHRR AJAP1 AJM1 AK4 AK5 AKAP3 AKAP6 AKR1C1 AKR1E2 ALCAM ALDH1A2 ALDH1A3 ALDH3B1 ALDOC ALG10B ALG1L2 ALK ALOX15 ALOX5 ALPG ALPK2 ALPK3 ALS2CL ALX1 AMDHD1 AMER2 AMHR2 AMOT AMOTL2 AMPD3 ANGPT4 ANGPTL1 ANK1 ANKFN1 ANKRD1 ANKRD18A ANKRD18B ANKRD24 ANKRD34B ANKRD35 ANKRD37 ANKRD44 ANKRD53 ANKRD65 ANO3 ANO4 ANO9 ANOS1 ANPEP ANXA1 ANXA2 ANXA3 AOAH AOX1 AP1M2 AP1S2 APBA1 APCDD1 APLN APLNR APOBEC3B APOBEC3G APOC1 APOO AQP1 AQP3 ARAP2 ARC ARHGAP15 ARHGAP22 ARHGAP24 ARHGAP25 ARHGAP29 ARHGAP36 ARHGAP8 ARHGDIB ARHGEF19 ARHGEF6 ARID3C ARL17B ARMCX2 ARRDC2 ARRDC4 ARSD ARSI ARSJ ARX ASCL1 ASCL5 ASIC2 ASIC4 ASPG ASS1 ASTE1 ATCAY ATL3 ATOH1 ATP10A ATP10B ATP10D ATP1A2 ATP1A4 ATP23 ATP2A3 ATP2B2 ATP2C2 ATP6AP2 ATP8A1 ATP8B3 AURKA AVPR1A AXDND1 AXIN2 B3GALNT1 B3GAT2 B3GNT9 BACE2 BAIAP3 BAMBI BARHL1 BARHL2 BARX1 BATF3 BCAN BCHE BCL11B BCL2L11 BCL6B BDKRB2 BDNF BEGAIN BEND4 BEND6 BEST1 BFSP1 BGN BHLHE22 BHLHE40 BICDL1 BICDL2 BIK BIRC3 BLACAT1 BMP2 BMP3 BMP4 BMP5 BMP6 BMPER BNC1 BNC2 BRINP2 BST2 BSX BTN3A1 BTN3A2 BTN3A3 C11orf87 C14orf132 C14orf39 C16orf82 C17orf107 C19orf18 C19orf67 C1QL2 C1QL4 C1QTNF12 C1R C1RL C1orf162 C1orf53 C1orf54 C20orf203 C2orf80 C3orf52 C5AR1 C5orf63 C6orf132 C6orf141 C7orf25 C8G C8orf34 C8orf88 C9orf43 CA10 CA12 CA2 CA4 CA5B CA8 CABCOCO1 CABLES1 CABP7 CACNA1F CACNA1G CACNA1I CACNA2D1 CACNA2D3 CACNG4 CACNG6 CALB1 CALCB CALML6 CALN1 CALY CAMK1G CAMK2A CAMK2N2 CAPG CAPN12 CAPN9 CAPS2 CASQ1 CASQ2 CATSPERQ CAV1 CAV2 CAVIN1 CAVIN3 CBLN1 CBLN2 CBS CCBE1 CCDC122 CCDC125 CCDC152 CCDC163 CCDC169 CCDC170 CCDC175 CCDC194 CCDC200 CCDC3 CCDC33 CCDC60 CCDC80 CCDC81 CCDC87 CCDC88B CCKBR CCM2L CCN1 CCN2 CCNA1 CCNB3 CCNP CD101 CD109 CD160 CD247 CD274 CD36 CD55 CD70 CD72 CD74 CD79A CD79B CD82 CDC42EP3 CDH1 CDH10 CDH11 CDH12 CDH13 CDH15 CDH18 CDH20 CDH22 CDH23 CDH26 CDH7 CDH8 CDH9 CDHR1 CDK15 CDK18 CDK5R2 CDKN1A CDKN2B CDKN2D CDYL2 CEACAM21 CEBPA CEBPD CEBPZOS CEMIP2 CEP85L CERCAM CERKL CES1 CFAP100 CFAP144 CFAP184 CFAP20DC CFAP210 CFAP45 CFAP47 CFAP52 CFAP58 CFAP73 CFAP77 CFAP90 CFAP96 CHAC1 CHAD CHCHD2 CHD5 CHGA CHI3L1 CHL1 CHODL CHRD CHRM3 CHRM4 CHRNA10 CHRNA3 CHRNA4 CHRNA7 CHRNB4 CHST15 CHST9 CHSY3 CILP2 CIMAP3 CIMIP2A CKM CLCN4 CLCNKB CLDN1 CLDN10 CLDN11 CLDN18 CLDN19 CLDN3 CLDN4 CLDN5 CLDN6 CLDN7 CLEC18A CLEC18B CLEC18C CLEC19A CLEC2L CLIC6 CLMB CLSTN2 CLTRN CLVS1 CLXN CMKLR2 CMTM5 CMTM8 CNFN CNGA3 CNGB1 CNMD CNR1 CNRIP1 CNTN1 CNTN2 CNTN3 CNTN4 CNTN6 CNTNAP2 CNTNAP4 CNTNAP5 COBL COL11A2 COL13A1 COL14A1 COL15A1 COL16A1 COL17A1 COL1A1 COL1A2 COL20A1 COL22A1 COL23A1 COL24A1 COL3A1 COL5A3 COL6A1 COL6A2 COL6A3 COL8A1 COLEC11 COLEC12 COLGALT2 COMT COMTD1 CORIN CORO2A CP CPA2 CPA4 CPAMD8 CPE CPEB2 CPLX1 CPLX2 CPM CPNE4 CPNE7 CPQ CPT1A CPVL CRABP1 CRACDL CREB5 CREG2 CRELD1 CRHBP CRIP1 CRISPLD2 CRLF1 CROT CRTAC1 CRYBA4 CRYBG2 CRYGN CRYM CRYZ CSF1 CSF3R CSGALNACT1 CSKMT CSMD2 CSMD3 CSRNP1 CSRP1 CSTF1 CTPS2 CTSF CTSO CTSZ CTXND1 CXCL14 CXCL2 CXCL5 CXCL6 CXorf38 CYGB CYP11A1 CYP1A1 CYP1A2 CYP26B1 CYP26C1 CYP27B1 CYP2D6 CYP2E1 CYP2S1 CYP3A5 CYP4V2 CYSLTR2 CYTL1 DAAM2 DACT1 DACT2 DAW1 DBNDD1 DBX1 DBX2 DCAF12L2 DCC DCLK2 DCT DCX DDAH1 DDC DDIT4L DDN DDR2 DDX3Y DDX60L DENND1C DEPDC7 DEPP1 DEPTOR DEUP1 DGKB DGKK DHDH DHH DIAPH2 DIPK1C DIRAS2 DIRAS3 DISP3 DKK1 DLEU7 DLGAP2 DLK1 DLL3 DLX1 DLX2 DLX3 DMBX1 DMD DMGDH DMKN DMRT1 DMRT3 DMRTA1 DMRTA2 DMTN DNAH11 DNAH2 DNAH6 DNAH9 DNER DOC2B DOCK10 DOCK2 DOCK5 DOCK8 DOK3 DOK5 DPF3 DPP4 DPP6 DPP7 DPPA2 DPPA4 DPY19L1 DRAM1 DRC1 DRC3 DRC4 DRD2 DRD4 DSC3 DSCAM DSCAML1 DSP DUSP10 DUSP26 DUSP5 DUSP8 DYNC1I1 DYNLRB2 DYNLT3 DYNLT5 EBF1 EBF2 EBF3 ECEL1 ECHDC2 ECHDC3 ECT2L EDA2R EDIL3 EDN1 EDN3 EDNRA EDNRB EEF1A2 EFCAB12 EFCC1 EFEMP1 EFNA1 EFNB3 EGF EGFL6 EGFLAM EGR1 EGR2 EGR3 EGR4 EHD2 EHHADH EIF1AX EIF1AY EIF2S3 EIF4A1 ELAVL2 ELAVL3 ELAVL4 ELF3 ELF4 ELFN2 ELL2 ELN EML2 EMP1 EMP3 EMX1 EN1 EN2 ENC1 ENO2 ENO3 ENPP2 ENPP5 ENTPD8 ENTREP1 EOMES EPB41L3 EPB41L4A EPCAM EPHA10 EPHA3 EPHA7 EPHA8 EPHB1 EPHX2 EPS8L2 ERAP1 ERBB3 ERBB4 ERFE ERICH5 ERMN ERRFI1 ESAM ESPN ESPNL ESR2 ESRP1 ETS1 ETV4 ETV5 EVA1B EVC2 EXO1 EYA2 EYA4 F12 F13A1 F2RL2 F2RL3 F7 F8 FABP3 FABP5 FABP7 FAIM2 FAM111B FAM114A1 FAM131C FAM133A FAM135B FAM163B FAM174B FAM181B FAM241A FAM241B FAM43A FAM86B1 FAM90A1 FAS FAT2 FAT4 FBLL1 FBLN1 FBLN2 FBP2 FBXO15 FBXO17 FBXO2 FBXO4 FCGBP FCRLB FER1L6 FERD3L FERMT1 FES FEZF1 FEZF2 FGD5 FGF1 FGF11 FGF12 FGF17 FGF18 FGF19 FGF5 FGFBP3 FGFR2 FGFR3 FGFR4 FHIP1A FILIP1L FLI1 FLNC FLRT2 FLRT3 FLT1 FLT4 FLVCR2 FMN1 FN1 FOLH1 FOS FOSB FOSL1 FOSL2 FOXA1 FOXA2 FOXA3 FOXB1 FOXC1 FOXD1 FOXD2 FOXD3 FOXE1 FOXE3 FOXG1 FOXI3 FOXJ1 FOXL1 FOXP2 FOXS1 FPGT-TNNI3K FREM1 FREM2 FREY1 FRMD3 FRMPD2 FRRS1 FRRS1L FRZB FSTL4 FSTL5 FTCD FUT1 FUT3 FUT6 FUT8 FXYD2 FXYD5 FYB2 FZD1 FZD10 FZD5 FZD6 FZD7 FZD8 GABBR2 GABRA2 GABRA3 GABRA5 GABRB2 GABRE GABRG2 GABRG3 GAD1 GAL GAL3ST1 GALNT18 GALNT3 GALNT5 GALNT9 GALNTL6 GALP GALR1 GALR2 GAP43 GAREM1 GARIN1A GARIN5A GAS2L2 GAS7 GASK1A GASK1B GATA2 GATD3 GCK GCNT4 GCNT7 GDF10 GDF15 GDF6 GDF7 GDPD2 GDPD5 GEMIN8 GFAP GFI1B GFRA2 GFRA3 GGT1 GHRH GJA3 GJA5 GJB7 GLDN GLI1 GLI3 GLP1R GLRA2 GLT1D1 GLUD2 GMPR GNAT3 GNG11 GNG13 GNG8 GNRH2 GOLGA6L10 GOLGA8B GPA33 GPC3 GPC4 GPC5 GPER1 GPM6B GPR142 GPR143 GPR149 GPR158 GPR160 GPR17 GPR171 GPR176 GPR18 GPR20 GPR22 GPR35 GPR50 GPRIN2 GPRIN3 GPX7 GRAMD2A GRB7 GREM1 GREM2 GRHL1 GRHL2 GRIA1 GRIA2 GRIA3 GRIA4 GRID2 GRID2IP GRIK1 GRIK2 GRIK3 GRIK4 GRIN2A GRIN2B GRK1 GRK5 GRM4 GRM6 GRM7 GRP GRPR GSC GSTM1 GSTM4 GTF2H2 GUCA1A GUCY1A2 GUCY1B1 GXYLT2 GYG2 H1-0 H1-1 H1-3 H1-6 H2AJ H2BC14 H2BC3 H3C3 H3C6 H4C1 H4C13 H4C16 H4C6 HAPLN1 HAPLN2 HAS2 HAS3 HBEGF HCN2 HDC HECW1 HELT HENMT1 HES2 HES5 HES7 HEY1 HEY2 HFE HGF HHIP HLA-B HLA-C HLA-DMB HLA-DOA HLA-DPA1 HLA-DPB1 HLA-DQB1 HLA-DRB1 HLA-F HLA-G HMCN2 HNMT HOOK1 HOPX HPCAL4 HPDL HPSE2 HRC HRH3 HRK HS3ST1 HS3ST3B1 HS3ST4 HS3ST5 HS6ST1 HS6ST2 HSD11B2 HSD17B11 HSD17B2 HSF4 HSPA12B HSPA6 HSPB8 HSPB9 HTATIP2 HTR1D HTR2C HUNK IAH1 ICAM1 ICAM5 ID1 ID2 ID3 IFI16 IFIH1 IFIT1 IFIT3 IFITM1 IFITM10 IFITM2 IFITM3 IFNLR1 IGDCC3 IGF2 IGFBP2 IGFBP3 IGFBPL1 IGSF21 IKZF1 IL11 IL12RB2 IL18R1 IL1A IL6R INHBB INHBE INKA1 INKA2 INMT INPP4B INPP5D INPP5F INSM1 INSM2 INSRR INSYN2A INSYN2B IPCEF1 IQCN IRAK1 IRAK2 IRAK3 IRAK4 IRF8 IRS4 IRX1 IRX2 IRX3 IRX5 ISG15 ISG20 ISL1 ISL2 ISLR2 ITGA10 ITGA2 ITGA2B ITGA3 ITGA4 ITGA8 ITGA9 ITGB3 ITIH3 ITIH5 ITM2A ITPKB ITPR3 ITPRIPL1 JAK3 JAKMIP3 JAM2 JMJD7 JPH2 JUNB KANK3 KANK4 KATNAL2 KBTBD8 KCNA2 KCNA4 KCNAB1 KCNC1 KCNC2 KCND2 KCND3 KCNE5 KCNF1 KCNH6 KCNH8 KCNIP1 KCNIP3 KCNJ10 KCNJ11 KCNJ13 KCNJ2 KCNJ3 KCNJ6 KCNJ9 KCNK1 KCNK12 KCNK3 KCNK5 KCNK6 KCNMA1 KCNMB1 KCNQ3 KCNS1 KCNS2 KCP KCTD12 KCTD19 KDM5D KDM6A KDR KEL KHDRBS2 KIAA1755 KIF12 KIRREL3 KITLG KIZ KLC3 KLF4 KLHDC7A KLHL1 KLHL14 KLHL15 KLHL35 KLHL4 KLHL6 KLLN KLRD1 KREMEN1 KRT18 KRT19 KRT7 KRT8 KYAT3 L1CAM L1TD1 L3MBTL1 LACC1 LAMA4 LAMC2 LAMP5 LANCL3 LBH LCN9 LCT LDAF1 LDB2 LDB3 LDHA LDLRAD2 LEF1 LEKR1 LGALS1 LGALS8 LGI1 LGI2 LGI3 LGR4 LHFPL1 LHFPL4 LHX2 LHX9 LIAT1 LIF LIFR LILRB3 LIM2 LIMCH1 LIN7A LINGO3 LIPA LIX1 LMAN1 LMCD1 LMF1 LMO1 LMO7 LMX1A LMX1B LOC102724594 LONRF2 LOXL4 LPAR3 LPAR4 LPL LRAT LRATD2 LRCH2 LRCOL1 LRFN2 LRFN5 LRG1 LRP1B LRP2 LRRC10B LRRC25 LRRC32 LRRC34 LRRC61 LRRC66 LRRC7 LRRC74B LRRIQ3 LRRK1 LRRK2 LRRN2 LRRN4CL LRRTM1 LSMEM2 LTB LTBP2 LURAP1L LUZP2 LY6G6C LY6H LYN LYPD1 LYSMD2 LZTS1 MAB21L1 MAB21L2 MACC1 MAFA MAFB MAGI2 MAL MALRD1 MAMDC2 MAMDC4 MAMLD1 MAOA MAP1LC3C MAP3K15 MAP3K19 MAP3K21 MAP3K5 MAPK11 MAPK12 MARVELD2 MAST4 MATK MATN2 MBNL3 MBOAT1 MBP MCC MCTS2 MDGA1 MDGA2 ME1 MECOM MED18 MEGF10 MEI1 MEI4 MEIOB MEIOSIN MEIS1 MELTF MEOX1 MESP1 METTL24 METTL27 MFAP5 MFNG MFSD2A MGAM MGAM2 MGAT4C MGLL MGMT MGST1 MICA MICB MIMS2 MIP MISP3 MITF MMEL1 MMP14 MMP19 MMP25 MMP7 MMP9 MMRN1 MMRN2 MNMIP1 MNS1 MNX1 MOXD1 MPDU1 MPP1 MPPED1 MPZ MRI1 MRPL35 MSH4 MSLN MSX1 MSX2 MT-CYB MT-ND6 MT1E MT1F MT1X MT2A MTMR8 MTSS1 MTTP MTUS1 MTUS2 MUC19 MUC3A MUC6 MVP MXRA5 MYB MYBPC2 MYC MYCBPAP MYH14 MYH15 MYL4 MYLK2 MYLK3 MYO15A MYO15B MYO16 MYO1G MYO3A MYO3B MYO5B MYOM2 MYOZ1 MYT1 MYT1L MZT2B NAAA NAALADL1 NALCN NAP1L3 NAV1 NBL1 NBPF20 NCAM2 NCCRP1 NCKAP1L NCKAP5 NDRG1 NDST3 NDST4 NDUFA7 NEB NECAB1 NEDD9 NEFL NEFM NEGR1 NEK11 NEK6 NELL1 NETO1 NEUROD1 NEUROD4 NEUROG1 NEUROG2 NFATC2 NFE2 NFIA NFIC NGEF NGF NGFR NHLH1 NHLH2 NHS NHSL1 NID2 NIPAL4 NKAIN3 NKD1 NKX2-2 NKX2-4 NKX2-8 NKX3-1 NKX3-2 NKX6-1 NKX6-2 NLGN4Y NLRP14 NLRP2 NLRP3 NMNAT2 NMNAT3 NMRAL1 NMRK1 NMRK2 NMU NNAT NODAL NOG NOL3 NOMO3 NOS1 NOS1AP NOS3 NOSTRIN NOTUM NOXA1 NPIPA5 NPIPB2 NPM2 NPPB NPPC NPR3 NPY2R NQO1 NQO2 NR2F1 NR3C2 NRG2 NRG3 NRN1 NRP1 NRP2 NRROS NRSN1 NRTN NRXN3 NSG2 NSMCE1 NSUN7 NT5E NTF4 NTN1 NTN4 NTN5 NTNG1 NTRK1 NTRK2 NTRK3 NTS NUPR1 NUTM2D NXPH2 NXPH4 OAS3 OCA2 OFD1 OGDHL OLFM1 OLFM3 OLIG1 OLIG2 OLIG3 OMG ONECUT2 ONECUT3 OPCML OPRD1 OPTN OR2H2 OR2I1 OR2W3 OSCAR OSGIN1 OSMR OSR1 OSR2 OTOF OTOG OTOGL OTP OVCH1 P2RX2 P2RX3 P2RX6 P2RX7 P2RY14 P4HA1 P4HA2 PABIR2 PABPC4L PABPC5 PACRG PACSIN1 PADI2 PADI3 PAK3 PALM3 PAMR1 PAPLN PAPSS2 PARM1 PARVB PAX2 PAX3 PAX5 PAX7 PAX8 PBX3 PCDH10 PCDH11X PCDH11Y PCDH15 PCDH19 PCDH8 PCDH9 PCDHA1 PCDHA13 PCDHA2 PCDHA3 PCDHA4 PCDHA5 PCDHA6 PCDHA7 PCDHA9 PCDHAC2 PCDHB15 PCDHB16 PCDHB5 PCDHB8 PCDHGA1 PCDHGA11 PCDHGA3 PCDHGA4 PCDHGA6 PCDHGA8 PCDHGA9 PCDHGB1 PCDHGB4 PCDHGB5 PCDHGB6 PCDHGB7 PCOLCE2 PCP4 PCP4L1 PCSK1 PCSK1N PCSK2 PCSK9 PCYT1B PDE12 PDE1A PDE1C PDE2A PDE3A PDE5A PDGFB PDGFRA PDGFRL PDK1 PDK3 PDK4 PDLIM1 PDLIM3 PDLIM4 PDPN PDYN PDZRN3 PDZRN4 PEAK3 PEX5L PFKFB4 PFKP PGM5 PHACTR2 PHACTR3 PHLDA1 PHLDA2 PHLDA3 PI15 PID1 PIEZO2 PILRA PILRB PIR PITPNC1 PITX2 PIWIL2 PKDREJ PKIB PKNOX2 PLA2G3 PLA2G4A PLA2G4B PLAGL1 PLCB1 PLCXD3 PLD4 PLD5 PLEKHA5 PLEKHB1 PLEKHD1 PLIN2 PLK2 PLK5 PLP1 PLP2 PLPP2 PLPP4 PLPPR1 PLPPR5 PLS3 PLSCR4 PLXNA4 PMAIP1 PMEL PMEPA1 PMP2 PNCK PNMA3 PNPLA3 PNPLA4 PNPO PODN POLA1 POLR2F POLR2J3 POLR3G POMC POMZP3 PON1 POPDC2 POTEE POTEF POU2AF3 POU3F2 POU3F4 POU4F1 POU5F2 PPFIA2 PPFIA4 PPIC PPM1J PPM1K PPM1N PPP1R14A PPP1R14C PPP1R17 PPP1R1C PPP1R3C PPP1R3G PPP2R2B PPP3CC PRCP PRDM1 PRDM16 PRDM8 PRDX4 PRELID3B PRELP PREX1 PRICKLE3 PRKCG PRKCH PRND PRNP PROB1 PROCR PRODH PROK2 PROKR1 PROS1 PRPH PRPH2 PRPS2 PRR22 PRR4 PRRG2 PRRG3 PRRT4 PRRX1 PRRX2 PRSS33 PRSS35 PRSS37 PRSS50 PRSS56 PRSS8 PSD PSMB8 PSTPIP2 PTCHD1 PTCHD4 PTGER4 PTGES PTGFR PTGIS PTGR1 PTGS1 PTH1R PTHLH PTPMT1 PTPN6 PTPRH PTPRN PTPRN2 PTPRT PTPRZ1 PTX3 PUDP PUS7L PWP2 PWWP2B PXDC1 QNG1 QPCT RAB25 RAB27A RAB7B RAB9A RAI2 RALYL RAMP1 RAPGEF4 RARG RARRES2 RASA4 RASAL1 RASD2 RASEF RASGEF1A RASGEF1B RASGRP1 RASL10A RASL11A RASL12 RASSF9 RAX RBBP7 RBFOX1 RBM11 RBM20 RBM43 RBM47 RBMS3 RBP1 RBP5 RBP7 RCAN3 RD3 RDH10 RDH5 RDM1 REC8 REEP1 RELN REPS2 RERG RET REV3L RFESD RFTN1 RFTN2 RFX4 RGL3 RGMA RGN RGPD2 RGPD8 RGS16 RGS22 RGS4 RGS6 RGS7 RGS7BP RGS8 RGS9 RGS9BP RHBDL2 RHCE RHOBTB3 RHOD RHOH RHOJ RIMBP2 RIMBP3 RIMKLA RINL RIPK4 RIPPLY3 RLBP1 RLN2 RNASEH2B RNASEL RNF135 RNF144B RNF225 RNLS ROBO3 RORB RPRM RPRML RPS27 RPS28 RPS4Y1 RRAD RSPO1 RSPO2 RTF2 RTL1 RTN4R RTN4RL1 RTN4RL2 RUNX1 RUNX1T1 RUNX2 RWDD2B RXFP4 RXRG S100A1 S100A10 S100A11 S100A16 S100A3 S100A6 S1PR3 SACK1E SALL3 SAMD11 SAMD3 SAMD5 SAPCD1 SAXO4 SBK2 SCART1 SCG2 SCG3 SCG5 SCML4 SCN1A SCN2A SCN3A SCN3B SCN4A SCN4B SCN7A SCN9A SCNN1A SCRT1 SCRT2 SCUBE1 SCUBE2 SEC14L4 SEC14L5 SEC14L6 SECTM1 SELENOV SELPLG SEMA3C SEMA3D SEMA3E SEMA3G SEMA4A SEMA5B SERPINA5 SERPINB9 SERPINE1 SERPINF2 SERTM1 SERTM2 SETD6 SETD9 SEZ6L SFN SFRP2 SFXN3 SGCD SGK1 SGK2 SGMS2 SH2D3A SH3GL2 SH3RF3 SHB SHC1 SHC3 SHH SHISA2 SHISA3 SHISA6 SHISA9 SHISAL2B SHOX2 SHROOM2 SIAH3 SIGIRR SIGLEC16 SIM1 SIM2 SIPA1L2 SIX1 SIX3 SLC11A1 SLC15A4 SLC16A3 SLC16A5 SLC17A6 SLC17A7 SLC17A9 SLC19A3 SLC1A2 SLC22A11 SLC22A3 SLC22A5 SLC24A4 SLC25A21 SLC25A43 SLC27A2 SLC27A3 SLC28A2 SLC2A14 SLC30A10 SLC30A3 SLC30A8 SLC32A1 SLC35A1 SLC35F3 SLC35G6 SLC36A1 SLC38A4 SLC38A5 SLC39A8 SLC43A3 SLC44A5 SLC46A3 SLC47A1 SLC4A10 SLC4A11 SLC4A4 SLC51B SLC66A3 SLC67A1 SLC6A15 SLC6A17 SLC6A4 SLC7A11 SLC7A14 SLC7A4 SLC7A5 SLC7A8 SLC7A9 SLC8A2 SLC8A3 SLC9A9 SLC9B1 SLCO4C1 SLFN11 SLFN12 SLFN13 SLIT1 SLIT3 SLITRK2 SLITRK3 SLITRK6 SMAD9 SMARCA2 SMN2 SMOC1 SMOC2 SMPD3 SMPDL3B SNAI1 SNAI2 SNCA SNCB SNCG SNPH SNTG1 SNTG2 SNX22 SOCS1 SOCS3 SOD3 SOHLH2 SORBS2 SOSTDC1 SOWAHB SOX1 SOX14 SOX15 SOX21 SP5 SP6 SP9 SPAG1 SPARCL1 SPATA18 SPATA46 SPDEF SPEF1 SPHKAP SPINK5 SPINT1 SPINT2 SPMIP5 SPNS2 SPOCK1 SPOCK2 SPOCK3 SPON1 SPON2 SPP1 SPRED3 SPRY1 SPRY2 SPSB3 SPTBN5 SPTLC3 SPX SREBF1 SRGAP2B SRRM4 SRY SSC4D SSC5D SSH3 SSPN SST SSTR1 SSTR2 SSTR3 ST18 ST3GAL1 ST6GAL2 ST6GALNAC5 ST8SIA3 ST8SIA5 ST8SIA6 STAC STARD8 STC2 STEAP3 STIMATE-MUSTN1 STK31 STK39 STMN2 STMN4 STOM STOX1 STPG2 STRA6 STS STUM STXBP2 SULF1 SULT1A2 SULT1C2 SUSD2 SUSD3 SV2B SV2C SVEP1 SVIL SVOP SVOPL SYAP1 SYBU SYNDIG1L SYNE2 SYNE3 SYNM SYNPO SYNPO2 SYP SYT10 SYT12 SYT2 SYT4 SYT5 SYT6 SYT7 SYTL2 SYTL5 TAC1 TAC3 TACR3 TAFA4 TAFA5 TAGLN TAGLN2 TAGLN3 TAL2 TAP2 TAS2R13 TAS2R50 TBC1D2 TBC1D26 TBC1D9 TBL1X TBL1Y TBR1 TBX15 TBX6 TCEA3 TCEAL1 TCEAL2 TCEAL3 TCEAL5 TCEANC TCERG1L TCF24 TDRD7 TEDC1 TEK TEKT1 TENM4 TENT5A TENT5B TENT5C TERT TES TESC TEX14 TEX26 TFAP2B TFAP2C TFCP2L1 TFEB TFF3 TFPI2 TGFA TGFB2 TGFBR2 TGFBR3L TH THAP10 THBD THBS1 THBS2 THEM6 THNSL2 THRB THSD7A THSD7B TIE1 TIMM10 TIMP4 TINCR TJP3 TLCD3B TLE2 TLL1 TLL2 TLR2 TLR4 TLR5 TMC5 TMC6 TMCO4 TMEFF2 TMEM117 TMEM119 TMEM121 TMEM130 TMEM132C TMEM132D TMEM151A TMEM158 TMEM176A TMEM176B TMEM187 TMEM191B TMEM191C TMEM196 TMEM200A TMEM200B TMEM225B TMEM229A TMEM31 TMEM37 TMEM38B TMEM42 TMEM45A TMEM47 TMEM50B TMEM63C TMEM71 TMEM74 TMEM88 TMEM92 TMEM95 TMIGD2 TMSB4X TMSB4Y TMTC2 TNFAIP2 TNFRSF10A TNFRSF10D TNFRSF11A TNFRSF11B TNFRSF12A TNFRSF14 TNFRSF19 TNFRSF1B TNFSF15 TNIK TNN TNNC1 TNNI1 TNNI3 TNNT1 TNR TNS3 TNXB TOGARAM2 TOR4A TP53I3 TPD52L1 TPH1 TPM1 TPM2 TPPP3 TRABD2B TRAF1 TRANK1 TRAPPC2 TRARG1 TRH TRHDE TRIB3 TRIL TRIM22 TRIM38 TRIM4 TRIM55 TRIM58 TRIM6 TRIM66 TRIM67 TRIM69 TRIM73 TRIM9 TRMT9B TRPC4 TRPM4 TRPV3 TRPV4 TSACC TSHR TSHZ2 TSHZ3 TSPAN11 TSPAN18 TSPAN32 TSPYL5 TSSK6 TSTD1 TTC29 TTC34 TTC6 TTLL9 TTR TTYH2 TUBA1C TUSC1 TWIST1 TXLNB TXLNG TXNIP TYW3 U2AF1 UAP1L1 UGT8 ULBP1 UNC13C UNC5A UNC5B UNC5C UNC5CL UNC5D UNCX UQCRFS1 USH1G USH2A USHBP1 USP18 USP43 USP44 USP9Y UTS2R UTY VAMP5 VAMP8 VAV3 VAX2 VCAM1 VEGFC VEPH1 VIT VLDLR VMO1 VRTN VSIR VSNL1 VSTM2A VSTM2B VSTM2L VSX2 VTN VWA3A VWA5B1 VWA7 VWC2 VWC2L VWDE WASHC1 WDR49 WDR72 WDR93 WFDC2 WIPF3 WNT1 WNT10B WNT11 WNT2B WNT3A WNT4 WNT5A WNT5B WNT7A WNT7B WNT8B WNT9A WSCD2 XRRA1 XYLT1 YBX2 ZBTB7C ZC3HAV1L ZCCHC12 ZDHHC11B ZDHHC22 ZFP3 ZFP36L2 ZFPM2 ZFY ZIC1 ZIC3 ZIC4 ZMAT3 ZMYND12 ZNF124 ZNF132 ZNF135 ZNF185 ZNF208 ZNF229 ZNF248 ZNF25 ZNF257 ZNF280A ZNF280D ZNF283 ZNF296 ZNF300 ZNF354C ZNF385B ZNF385D ZNF439 ZNF454 ZNF467 ZNF471 ZNF502 ZNF503 ZNF525 ZNF528 ZNF536 ZNF558 ZNF559 ZNF559-ZNF177 ZNF560 ZNF572 ZNF575 ZNF578 ZNF594 ZNF648 ZNF667 ZNF69 ZNF714 ZNF717 ZNF726 ZNF736 ZNF750 ZNF804A ZNF829 ZNF835 ZNG1E ZNG1F ZRSR2 ZSCAN1 ZXDA ZYG11A

Column: 13229_2019_306_MOESM3_ESM.xlsx-B_cExN_AP_vs_UM-external_gene_name
Genes (303): A4GALT ABCC6 ABTB3 ACCS ACP3 ACTC1 ADA2 ADAM33 ADAMTS14 ADAMTS18 ADGRL4 ADORA2B ADRA2A AFAP1L2 AGBL4 AGMO ALG10B ALPK2 AMOT ANGPT4 ANXA1 APCDD1 APLN ASPG BRINP2 BTN3A2 C2orf80 C5orf63 CAMK2N2 CAPG CASQ2 CCDC125 CCDC152 CCDC169 CD160 CDH13 CDH23 CDH7 CDYL2 CEBPZOS CFAP144 CFAP58 CHCHD2 CHL1 CHRNB4 CLDN18 CLEC18A CLEC18C CNTN3 CNTN4 COLEC11 COMT CPVL CREG2 CRYZ CTSF CXCL5 CYP26B1 CYP3A5 DBX2 DDR2 DEPTOR DIPK1C DLEU7 DOCK5 DPP6 DRC4 DYNLRB2 ECHDC3 EDN1 EFNA1 EIF1AY ELF4 ELN EMX1 ENTPD8 ERBB4 ERMN ETV4 EYA4 F2RL3 FAM135B FAM163B FAM90A1 FBLN2 FBP2 FER1L6 FGD5 FN1 FOLH1 FOXB1 FOXC1 FOXD1 FOXE1 FRRS1L FUT3 GABBR2 GABRA2 GALNT9 GALR2 GAS7 GATD3 GFRA2 GLT1D1 GMPR GNAT3 GOLGA6L10 GPER1 GPR149 GPRIN2 GREM1 GRIK3 GRPR GSTM1 H1-1 H2BC14 H2BC3 H3C3 HGF HLA-B HLA-C HLA-DMB HLA-DPA1 HLA-DRB1 HOPX HPCAL4 HPSE2 HS3ST1 IAH1 IFITM3 IGFBP3 INHBE IRAK1 IRAK4 IRF8 IRX2 ITIH3 ITPR3 KCNH6 KEL KIRREL3 KLHDC7A KLHL4 L1TD1 LCN9 LHFPL1 LIM2 LOC102724594 LRRC61 LYN ME1 MEIOB METTL27 MICA MMEL1 MMP7 MRPL35 MT-CYB MT1F MUC3A MYL4 MYOM2 NBL1 NELL1 NFATC2 NKX2-8 NKX6-1 NTNG1 NTS NUTM2D NXPH4 OCA2 OLFM3 OSR2 OTOG OTOGL PADI2 PALM3 PARM1 PCDHB8 PCDHGA3 PCDHGB6 PCSK2 PHACTR3 PI15 PKIB PLEKHD1 PNMA3 POMC POTEE POTEF POU3F4 PPP1R17 PPP1R3C PRELP PRPH2 PTGR1 PTGS1 PTPRN2 PTPRT PTX3 PUS7L PWP2 RASA4 RASGRP1 RET RGS4 RHBDL2 RHOBTB3 RHOH RIMBP2 ROBO3 RSPO2 RTL1 S100A10 S100A6 SAMD3 SCN9A SCUBE1 SERPINF2 SEZ6L SFXN3 SHISA6 SHOX2 SIGLEC16 SLC15A4 SLC25A43 SLC28A2 SLC2A14 SLC30A3 SLC38A4 SLC4A4 SLC7A8 SLC8A2 SLIT1 SLITRK2 SPATA18 SPP1 SPX SRY SSC5D SST STC2 SULT1A2 SUSD2 TAC3 TAFA5 TBR1 TCEA3 TDRD7 TEK TFPI2 TGFA THNSL2 THSD7B TLE2 TLR4 TMC6 TMEM119 TMEM132C TMEM132D TMEM191B TMEM229A TMEM37 TNFSF15 TNNI1 TNNI3 TRH TRIL TSHZ3 TSPAN32 TTC34 TYW3 UNCX USH2A USP43 UTS2R VCAM1 VSIR VSTM2B WDR72 WNT10B WNT7A XYLT1 ZIC3 ZNF132 ZNF208 ZNF248 ZNF25 ZNF257 ZNF280A ZNF283 ZNF454 ZNF502 ZNF528 ZNF558 ZNF559 ZNF559-ZNF177 ZNF560 ZNF572 ZNF717 ZNF829 ZNF835

Column: 13229_2019_306_MOESM3_ESM.xlsx-C_cExN_IS_vs_UM-external_gene_name
Genes (365): ABCC2 ABCC9 ACCS ACP3 ACSM3 ACTA1 ACTC1 ADCYAP1R1 ADGRL4 ADORA1 ADRA2A AGBL4 AGMO AKAP6 ALPG ALPK3 ANK1 ANKRD1 ANKRD34B ANKRD35 ANO9 ANXA1 ANXA2 ANXA3 APCDD1 APLN ARHGAP15 ARHGAP25 ARHGAP29 ATP10B ATP23 ATP2A3 BFSP1 BMP3 BNC2 BRINP2 BTN3A1 BTN3A2 C16orf82 C5orf63 C6orf141 CAMK2N2 CAPG CAV1 CAV2 CAVIN1 CBS CCDC152 CDH1 CDH18 CDH20 CDKN1A CDYL2 CERCAM CES1 CFAP100 CHCHD2 CHL1 CLDN18 CLDN6 CLEC18A CLEC18C CNTN4 COL14A1 COL22A1 CREG2 CRYZ CSMD2 CSRNP1 CSRP1 CXCL5 CYP1A1 CYP4V2 DBX1 DDX3Y DDX60L DEPP1 DLGAP2 DMBX1 DNAH9 DPP6 DSC3 DSP DYNLRB2 ECHDC3 EDN1 EGFLAM EGR2 EGR3 EGR4 EIF1AY ELL2 EMP1 EN1 EN2 EOMES EPS8L2 ERMN FAM135B FAM181B FCGBP FER1L6 FEZF1 FGF17 FGFBP3 FLI1 FN1 FOXD2 FOXD3 FOXE3 FOXI3 FREM1 FRMPD2 FUT1 FZD10 GABRA3 GALNT9 GAS7 GATD3 GDF15 GDF7 GFRA2 GFRA3 GJA3 GNG8 GPR149 GPR17 GPR176 GREM1 GRIA2 GRIA4 GRID2 GRK1 GSTM1 GSTM4 H1-1 H2BC14 H2BC3 H3C3 HELT HES2 HLA-C HLA-DPA1 HLA-DQB1 HLA-G HS3ST4 IAH1 ID3 IFIT1 IGFBP3 IL18R1 IL1A INPP5D INSM2 IRAK1 IRX1 IRX2 IRX3 IRX5 JUNB KCNH8 KCNJ3 KDM5D KHDRBS2 KIRREL3 KLHDC7A KRT18 KRT8 LCN9 LHFPL1 LIAT1 LIF LILRB3 LIM2 LMCD1 LMX1B LRCOL1 LRRC61 LRRC7 MAMDC2 ME1 MFAP5 MGAM MGAM2 MICA MIMS2 MMEL1 MNX1 MSH4 MUC3A MYH14 MYH15 MYOM2 MYT1L NALCN NKX3-2 NLGN4Y NLRP2 NPIPB2 NPPB NRG2 NRG3 NRROS NSMCE1 NUTM2D OAS3 OSR2 OTOG OTOGL OTP P2RX2 PABIR2 PAX3 PAX5 PAX7 PAX8 PCDH11Y PCDH8 PCDHA13 PCDHAC2 PCDHB15 PCDHB5 PCDHGA3 PCDHGA4 PCDHGB5 PCDHGB6 PCP4L1 PDE1C PDGFB PDGFRL PGM5 PHACTR3 PI15 PLD4 PLIN2 PMEL PMEPA1 PMP2 PNPO POMC POMZP3 POPDC2 POTEE POTEF PPP1R1C PROCR PRSS50 PRSS56 PTCHD1 PTCHD4 PTGER4 PTGR1 PTPRN2 PTPRT PWP2 QPCT RASA4 RBM43 RBP7 RGN RGPD2 RGS16 RGS22 RIMBP2 RLBP1 RPS4Y1 RTL1 S100A10 S100A6 SCG5 SERPINE1 SERTM2 SGK2 SH3RF3 SHISA6 SIM2 SLC22A3 SLC25A43 SLC2A14 SLC7A9 SLFN12 SLITRK2 SLITRK6 SNAI2 SNTG1 SP9 SPATA18 SPP1 ST8SIA3 STPG2 TAFA5 TAGLN TAL2 TAP2 TBC1D2 TBL1Y TBX15 TCERG1L TEK TFAP2B TFAP2C TFPI2 THBS1 THNSL2 TMC5 TMEM119 TMEM132C TMEM191B TMEM229A TMEM88 TMEM92 TMSB4Y TNFRSF10A TNFRSF10D TNFRSF12A TNFSF15 TNN TNR TOGARAM2 TPH1 TRIM4 TRIM6 TSHZ3 TSPYL5 TSSK6 TTC34 TYW3 UNC13C UNC5C USP18 USP9Y UTY VCAM1 VIT VRTN VWA3A VWA5B1 VWDE WNT10B WNT3A WNT4 WNT5A XYLT1 ZC3HAV1L ZFY ZIC1 ZIC4 ZNF208 ZNF229 ZNF257 ZNF280A ZNF283 ZNF354C ZNF439 ZNF454 ZNF502 ZNF528 ZNF536 ZNF558 ZNF559 ZNF559-ZNF177 ZNF578 ZNF717 ZNF829 ZNF835
